Paper: PMC8254401
Source: Rummagene, which extracts columns of genes from supplementary tables. Genes are given as human symbols even where the study used another organism, and not in the table's order.

Column: main.pdf-6-Fun
Genes (10): F2, F11, F10, F3, ATP5PF, F7, F9, F8, F12, F5

Column: main.pdf-7-Fun
Genes (7): F7, ATP5PF, F8, F3, F5, F9, F2
